Paper: PMC11196888
Gene lists read by software from the paper's tables and supplementary files (Rummagene). Names were converted to human gene symbols, whatever the organism studied; row order is not kept.

Column: v319.xml-Extended_Data_Table_6-Gene
Genes (16): MIF, GMFG, LPP, SUMO2, LTB, ACTB, ETFB, FTL, PKM, PFN1, IFI44L, CORO1A, ACADVL, PPIA, IFI6, NAA10
